Paper: PMC11178276
Source: Rummagene, which extracts columns of genes from supplementary tables. Genes are given as human symbols even where the study used another organism, and not in the table's order.

Column: v319.xml-Table_1-Patient
Genes (7): KRT1, KRT14, KRT18, KRT15, KRT17, KRT3, KRT5
